Paper: PMC12800426
Source: Rummagene, which extracts columns of genes from supplementary tables. Genes are given as human symbols even where the study used another organism, and not in the table's order.

Column: main.nxml-Table_I-Antigen
Genes (43): AARS1, CENPA, CENPB, CENPC, CHD3, COIL, DLAT, EIF2B2, EXOSC10, EXOSC9, FARSA, FBL, HARS1, IARS1, MORC3, NARS1, NT5C1A, POLR1A, POLR2A, POLR3A, POLR3C, POP1, PSME3, RNPC3, RO60, SAE1, SMN1, SNRNP70, SNRPA, SNRPB2, SNRPC, SRP54, SSB, TARS1, TOP1, TRIM21, TRIM24, TRIM28, TRIM33, UBTF, XRCC5, YARS1, ZNRD2
